Paper: PMC12862957
Gene lists read by software from the paper's tables and supplementary files (Rummagene). Names were converted to human gene symbols, whatever the organism studied; row order is not kept.

Column: bst-54-1-BST20253114.nxml-Table_1-Type_of_AQPs
Genes (9): AQP5, AQP1, AQP3, AQP8, AQP11, AQP4, AQP6, AQP7, AQP2
